Gene lists read by software from the paper's tables and supplementary files (Rummagene). Names were converted to human gene symbols, whatever the organism studied; row order is not kept.

Genes (5): SPG7, ATXN1, ITPR1, FXN, AFG3L2
Column: AUR-14-2300.nxml--Diagnosis
Caption: of an average intellectual level. The Cerebellar Cognitive Affective Syndrome (CCAS) (Hoche et al., **2**)  Demographic and clinical characteristics of patients with degenerative cerebellar ataxiaFRDASCA2ICACerebellitisSCA1SCA15SCA28SCA 6SPG7

Paper: PMC9291804
